Paper: PMC8982317
Source: Rummagene, which extracts columns of genes from supplementary tables. Genes are given as human symbols even where the study used another organism, and not in the table's order.

Column: CTM2-12-e799-s006.xlsx-mutation-Gene_Symbol; CTM2-12-e799-s006.xlsx-panel_list-Gene_Symbol
Caption: 747× (range, 373–1186×) for tumour and was 428× (range, 221–960×) for adjacent tissue (Figure **S1**)  SUPPORTING INFORMATION  Click here for additional data file
Genes (380): IDH1 ZNF217 FGF19 NOTCH2 DAXX PPM1D CYP2C8 PIK3R2 NTRK2 CDKN2A MST1 GRIN2A FGFR2 MDC1 H3C7 PIK3C2B SYNE1 NKX2-1 MST1R ERRFI1 CCND3 JUN TP53 INSR ERBB2 SMO KAT6A ERCC2 BCL2 RARA KDM6A BARD1 PRKDC FH AIP MUC16 LATS1 BCOR KRAS IGF1R ARID5B SPEN AR GATA2 NOTCH4 H3C1 KEAP1 H3-5 MTOR GNA13 ZNF703 AXIN1 MAGI2 APC ABL1 PSMD4 PARP1 FGF23 TBX3 ARID1A IRS1 TCF7L2 KCNJ5 NUP93 CASP8 BRCA2 BBC3 PLCG2 CEBPA FOXO1 CTLA4 H1-2 ERG FANCA GATA6 ESR1 SF3B1 SMAD4 H3C11 RAB35 SYK DNMT3A MSR1 FOXL2 BMPR1A IL7R INHBA CXCR4 DNM2 TENT5C MAP3K1 EIF4A2 PDGFRA AKT2 MED12 BRD4 PPP2R1A GPS2 PAK3 KDM5C BRCA1 FGFR1 ARAF PGR RYR2 FGF6 HSD3B2 RNF43 CDKN1C TERT NCOA3 GNAQ CCN6 GRM3 FAT1 GATA3 GATA1 BLM ERCC3 DNMT1 SH2B3 BRIP1 ERBB4 GSK3B XRCC1 NOTCH3 RAD51D PBRM1 DNMT3B MEN1 MYC NTRK3 CDK12 SDHA MITF FGFR3 SNCAIP NCOR1 RICTOR AXL ALK EZH2 E2F3 ROS1 POLR1G AURKB RPS6KB2 CDKN1B MMP2 KDM5A PTCH1 MLH3 SETD2 BIRC3 SPTA1 H3C13 MAP2K2 ERCC4 ASXL2 MPL CDK6 CARD11 CSF1R NSD1 INHA VHL BAP1 CHD2 SRC TRAF7 TET2 BUB1 PDGFRB TAF1 PREX2 VTCN1 TP63 RPTOR ZBTB2 ERBB3 SRSF2 H3-4 FLT4 NF2 YAP1 PAK1 MDM2 CTCF FANCM CALR RAD52 PIK3R1 FLCN ERCC5 BCORL1 POLE MAP2K4 GLI1 CD276 FOXA1 STAT5B EPHA7 H2BC5 FANCG TMEM127 AXIN2 ARID2 FANCF RUNX1 KEL NTRK1 MAP3K13 PIK3CA KIT PIK3C2G FLT1 NBN EPHA3 PALB2 NOTCH1 PMS1 IRF4 CSF3R MAPK3 TMPRSS2 AMER1 PDCD1 PRDM1 ACVR1B PIK3CG EWSR1 DOT1L EPHA5 H1-4 RAD54L CREBBP PTPRS RET POLD1 MSH3 KMT2C SHQ1 DICER1 KDR PLK2 PIK3CB EGFL7 MSH6 PTPRT ANKRD11 EPHB1 CTNNA1 EPCAM INPP4B CTNNB1 RECQL4 H3C8 SRD5A2 RB1 FANCC PIK3CD AKT1 JAK1 EXT1 MGA TTN NF1 GNA11 STAT3 CYLD MET IRS2 H3C12 GABRA6 LYN IDH2 RBM10 ARID1B BCL2L11 SMAD3 TOP1 HSD3B1 ZFHX3 INPP4A BRAF PRSS1 CDKN1A CIC PPP6C STAG2 B2M MLH1 FGF14 TET1 CDKN2B TGFBR1 PTPN11 SMARCA4 SOX17 MYCN MYD88 FGFR4 TGFBR2 H3C2 H3C4 MYCL TSC1 JAK3 MAX YES1 EP300 SOX2 PIM1 MAP3K14 SLIT2 VEGFA QKI RAF1 PTPRD LRP1B PRKCI GATA4 CD79B RNASEL STK40 CD79A PMAIP1 TSC2 ELAC2 ATM CHD4 NRG1 TCF3 CDH1 BTK BCL6 CHEK2 LZTR1 TSHR LATS2 ABL2 PAX5 NFE2L2 TNFAIP3 RASA1 CCNE1 RHOA FBXW7 TOP2A PTEN MYOD1 MALT1 STK11 DDR2 ETV6 WT1 RAD51C RAD50 FGF10 RIT1 RPS6KA4 KMT2A NEGR1 RANBP2 SMAD2 LMO1 RUNX1T1 SMARCB1 PRKN KLHL6 SOX9 PHOX2B EXT2 MAP2K1 ATRX KIF1B ADGRA2 ASXL1 EGFR ATR

Column: CTM2-12-e799-s006.xlsx-MutsigCV-gene
Caption: 747× (range, 373–1186×) for tumour and was 428× (range, 221–960×) for adjacent tissue (Figure **S1**)  SUPPORTING INFORMATION  Click here for additional data file
Genes (377): FGFR1 PTEN NTRK3 RASA1 LMO1 MALT1 EXT2 EWSR1 TOP1 RAF1 RBM10 FLCN ERRFI1 PIK3C2G CDKN2A KDM5C EIF4A2 GATA4 RPTOR MAP3K1 VEGFA KDR POLE SOX9 TERT STK40 JAK3 SOX17 CDKN1A MAPK3 H3C11 PRSS1 KIT KLHL6 FANCG POLD1 ABL2 TSC2 H1-2 GATA1 KDM5A KMT2A IRS2 CTNNB1 ESR1 EZH2 CEBPA ERBB3 EP300 BLM SMAD2 TMPRSS2 GSK3B PIK3CA NF1 SRD5A2 ERG SH2B3 MMP2 BCL2L11 AR SMAD4 IDH2 PIK3C2B ZNF217 INPP4A ARAF JAK1 CD276 CIC BRAF ELAC2 MYOD1 ASXL1 ERBB2 PIM1 PIK3CG ERCC5 AXIN2 DAXX GATA2 FGF6 PDGFRB MLH1 PTCH1 SYK FGF14 NBN GRIN2A CYLD BAP1 RPS6KB2 RUNX1T1 FH FBXW7 MAP3K13 JUN HSD3B1 RNASEL PRDM1 FGF23 CDKN1C ZBTB2 NKX2-1 AURKB NRG1 CTNNA1 CDK12 PSMD4 MLH3 CDK6 FANCM ATM EGFL7 ERBB4 H3C13 MUC16 KCNJ5 H3-5 NFE2L2 FLT4 RECQL4 BARD1 ERCC3 DICER1 IL7R MST1R NCOR1 NOTCH2 NUP93 HSD3B2 TCF7L2 IDH1 FANCA SNCAIP PPM1D DOT1L KEAP1 ABL1 BUB1 WT1 SMAD3 AIP PDCD1 GLI1 PIK3R1 ATR MYC SETD2 MPL EPCAM SOX2 TBX3 SYNE1 TET1 CCN6 FGF19 PAX5 BMPR1A RAD52 E2F3 ARID1B ARID1A MAP3K14 INPP4B STAT3 PPP2R1A PHOX2B FOXO1 RAD50 TSC1 MSH6 NCOA3 EPHA7 TRAF7 ANKRD11 GATA3 MEN1 KMT2C RARA KIF1B YES1 KRAS PPP6C RIT1 TGFBR2 PRKDC ARID2 RANBP2 TP53 PAK1 PIK3R2 CTLA4 BCL2 EPHA5 CD79B PARP1 CCNE1 CASP8 TGFBR1 KEL SPEN RYR2 FLT1 ARID5B PLCG2 ASXL2 MSH3 FOXA1 GPS2 MSR1 DDR2 TSHR AKT2 GABRA6 FGFR4 CDKN2B AKT1 LZTR1 SPTA1 PAK3 BRIP1 MAP2K4 LRP1B BRCA2 AXL BRCA1 INHBA SMO IGF1R NOTCH4 FOXL2 SF3B1 SLIT2 CREBBP APC AXIN1 STAT5B FANCC CDKN1B MGA ERCC4 ZNF703 H1-4 TCF3 ZFHX3 MAP2K1 MYD88 CD79A TMEM127 CHD4 RAB35 MAX MDC1 BCL6 PALB2 FAT1 CTCF CCND3 GRM3 PTPRS SHQ1 PGR MDM2 TNFAIP3 PBRM1 PIK3CD PMS1 MED12 TAF1 ROS1 SMARCB1 EPHB1 VTCN1 B2M RB1 STK11 MTOR RICTOR PREX2 ATRX YAP1 PTPRT IRS1 FGF10 POLR1G GNAQ PDGFRA AMER1 H3C8 EGFR NTRK1 GNA13 KDM6A IRF4 H3C7 LATS2 NOTCH3 MAGI2 MYCL PRKN FANCF ACVR1B CXCR4 QKI EXT1 VHL RHOA CALR CSF3R MET DNMT3B CDH1 LATS1 MITF SMARCA4 CYP2C8 SRC CHD2 NOTCH1 PRKCI ALK PIK3CB TOP2A BTK MYCN PLK2 BCORL1 CARD11 BBC3 RNF43 LYN TET2 PMAIP1 GATA6 NF2 BCOR DNM2 H2BC5 INSR MAP2K2 MST1 FGFR2 CSF1R STAG2 CHEK2 H3C4 H3C12 INHA BRD4 RUNX1 H3C1 DNMT3A SDHA GNA11 H3C2 PTPN11 ETV6 FGFR3 DNMT1 NSD1 ERCC2 TENT5C ADGRA2 RPS6KA4 RET NTRK2 BIRC3 RAD51C TP63 PTPRD RAD54L TTN XRCC1 EPHA3 H3-4 NEGR1
